Source: Rummagene, which extracts columns of genes from supplementary tables. Genes are given as human symbols even where the study used another organism, and not in the table's order.

Genes (2056): A2M, A4GALT, AAMDC, ABCC3, ABHD11, ABHD12, ABRACL, ABTB1, ACAT1, ACOT9, ACOX1, ACP5, ACSL5, ACTA2, ACTB, ACTG1, ACTN1, ACTN4, ACTR10, ACTR1A, ACTR1B, ACTR3, ADAM10, ADAM12, ADAM17, ADAM9, ADAP2, ADCY3, ADGRF1, ADH5, ADI1, ADIRF, ADISSP, ADK, ADNP, ADSS2, AFAP1L2, AGR2, AHNAK, AIDA, AIG1, AIMP2, AIP, AK1, AK3, AKAP12, AKAP13, AKAP9, AKIRIN1, AKR1B1, AKR1B10, AKR1C1, AKR1C2, AKR1C3, ALDH1L1, ALDH2, ALKBH5, ALOX5, AMIGO2, AMZ2, ANAPC11, ANAPC13, ANAPC15, ANGPT2, ANKRD10, ANKRD37, ANP32B, ANTKMT, ANTXR1, ANXA1, ANXA11, ANXA2, ANXA5, ANXA6, AOPEP, AP1M2, AP1S2, AP2M1, AP2S1, AP3S1, APCDD1, APH1A, APMAP, APOBEC3C, APOC1, APOL1, APOL2, APOLD1, APP, APRT, AQP3, AREG, ARF1, ARF3, ARF4, ARF6, ARFIP2, ARHGAP1, ARHGAP15, ARHGDIA, ARHGDIB, ARID4A, ARID5A, ARID5B, ARL1, ARL14, ARL16, ARL2, ARL2BP, ARL3, ARL5B, ARL6IP1, ARL6IP4, ARLN, ARMCX3, ARPC1A, ARPC1B, ARPC3, ARPC4, ARPC5, ARRDC1, ASAP1, ASCC2, ASNSD1, ASPH, ASS1, ATF4, ATF7IP2, ATG3, ATP1A1, ATP1A4, ATP1B1, ATP1B3, ATP5F1A, ATP5F1B, ATP5F1E, ATP5IF1, ATP5MC2, ATP5MC3, ATP5ME, ATP5MF, ATP5MJ, ATP6AP2, ATP6V0D1, ATP6V0E1, ATP6V1E1, ATP6V1F, ATP8B1, ATPAF1, AVPI1, AXL, B2M, B3GAT3, B3GNT2, B4GALT1, B4GALT4, BABAM1, BAD, BAG2, BAG3, BAG6, BAIAP2, BAMBI, BANF1, BASP1, BATF, BAX, BBLN, BBX, BCAP29, BCAP31, BCAR1, BCAS1, BCL10, BCL2L1, BCL7B, BDH2, BEST1, BEX2, BEX4, BHLHE40, BHLHE41, BICDL2, BID, BLCAP, BLOC1S1, BLOC1S6, BLVRB, BMP1, BMP2, BNIP3L, BORCS7, BRD2, BRI3, BRK1, BROX, BRWD1, BSG, BTBD16, BTF3, BTF3L4, BTG2, BUB3, BZW2, C11orf58, C11orf96, C12orf57, C14orf119, C19orf33, C1R, C1S, C1orf122, C1orf54, C1orf56, C5orf15, C5orf24, C6orf62, C9orf78, CA12, CABIN1, CACYBP, CALCOCO2, CALD1, CALHM2, CALM1, CALM2, CALM3, CALR, CALU, CAMK1, CAMK2N1, CAMTA1, CAP1, CAPG, CAPN1, CAPN2, CAPNS1, CAPNS2, CAPS, CAPZA1, CAPZA2, CAPZB, CARHSP1, CAST, CAV1, CAV2, CAVIN1, CAVIN3, CBR1, CBX6, CCDC102B, CCDC107, CCDC124, CCDC146, CCDC28B, CCDC50, CCDC57, CCDC80, CCDC85B, CCM2, CCN1, CCN2, CCND1, CCND3, CCNG2, CCNI, CCNL1, CCPG1, CCSER2, CCT5, CCT6A, CCT7, CD151, CD24, CD276, CD2AP, CD2BP2, CD44, CD46, CD47, CD55, CD58, CD59, CD63, CD74, CD9, CD99, CDC37, CDC42, CDC42EP1, CDC42EP5, CDC42SE1, CDC42SE2, CDC50A, CDC50B, CDH1, CDIPT, CDK16, CDK4, CDK6, CDKN2A, CDS2, CEBPB, CEBPG, CEP15, CERCAM, CETN2, CFAP36, CFAP410, CFAP68, CFD, CFL1, CFL2, CHCHD3, CHCHD5, CHCHD7, CHD2, CHMP2A, CHMP2B, CHMP3, CHMP4A, CHMP4B, CHP1, CHPF, CHURC1, CIAO2B, CIB1, CISD1, CISD3, CITED4, CKB, CKLF, CKS2, CLCN3, CLDN1, CLDN23, CLDN4, CLDN7, CLDND1, CLEC11A, CLIC1, CLIC4, CLMB, CLPTM1, CLSTN1, CLTA, CLTB, CLU, CMPK1, CMTM3, CMTM7, CNBP, CNIH1, CNN3, CNP, CNPY3, COL18A1, COL1A1, COL5A2, COL6A1, COL6A3, COMMD1, COMMD2, COMMD5, COMMD6, COMMD7, COPB1, COPE, COPS5, COPS6, COPS7A, COPS8, COPZ1, CORO1B, CORO1C, COTL1, COX11, COX14, COX4I1, COX6A1, COX6B1, COX6C, COX7B, COX7C, COXFA4, CPE, CPM, CPQ, CRABP2, CRACR2B, CRB3, CREB3, CREG1, CRELD1, CRIP1, CRIP2, CRISPLD2, CRK, CROT, CRTAP, CRTC3, CRYAB, CSNK1E, CSNK2B, CSRP1, CSRP2, CST3, CSTA, CSTB, CTBP2, CTDSP1, CTDSP2, CTNNA1, CTNNB1, CTNNBIP1, CTNND1, CTSA, CTSB, CTSC, CTSD, CTSE, CTSH, CTSK, CTSL, CTSS, CTSZ, CTTN, CUEDC2, CXADR, CXCL17, CXCL8, CYB5A, CYB5R1, CYB5R3, CYBA, CYC1, CYCS, CYFIP2, CYGB, CYP3A5, CYP4B1, CYRIB, CZIB, DAAM1, DAD1, DAPK3, DBI, DBN1, DBNL, DCTD, DCTN2, DCTN3, DCTN6, DCXR, DDAH2, DDIT3, DDIT4, DDOST, DDR1, DDR2, DDT, DDX17, DDX24, DDX3X, DDX46, DDX49, DDX52, DDX6, DEF8, DEFB1, DEGS1, DEK, DENND2B, DENND2D, DEPP1, DHRS2, DHRS3, DHRS4L2, DHX15, DLGAP4, DLX5, DMAC2, DMKN, DNAJA1, DNAJB1, DNAJB4, DNAJC1, DNAJC15, DNAJC19, DPCD, DPM2, DPM3, DPYSL2, DRAP1, DSG2, DSP, DSTN, DUSP1, DUSP14, DUSP2, DUSP23, DUSP5, DUSP6, DUT, DYNC1I2, DYNC1LI2, DYNC2I2, DYNLL1, DYNLRB1, DYNLT1, DYNLT3, EBP, EBPL, ECE1, ECHDC2, ECM1, EDEM2, EDF1, EEF1B2, EEF1D, EEF2, EFCAB14, EFEMP2, EFNA1, EFNB1, EGFL6, EGLN2, EGLN3, EGR1, EHD2, EHD4, EHF, EID1, EIF2S3, EIF3E, EIF3G, EIF3I, EIF4A1, EIF4A2, EIF4E, EIF4E2, EIF4H, EIF5, EIF5A, EIF5B, EIF6, ELF1, ELF3, EMC2, EMC4, EMC7, EMILIN1, EMP3, ENAH, ENG, ENTPD1, ENY2, EPAS1, EPB41L2, EPCAM, EPHA2, EPN2, EPS8, EPS8L1, EPS8L2, EPSTI1, ERBB2, ERBB3, ERCC1, ERG28, ERGIC2, ERLEC1, ERO1A, ERP27, ERP44, ERRFI1, ERV3-1, ESD, ETF1, ETS1, ETS2, EVA1B, EXOSC8, EZR, F11R, F2R, FAABTP, FABP4, FABP5, FABP6, FADS1, FAHD1, FAM114A1, FAM133B, FAM162A, FAM174B, FAM174C, FAM204A, FAM241A, FAM32A, FAM3B, FAM50A, FARP1, FASTK, FAT1, FAU, FBLIM1, FBLN1, FBP1, FBXW5, FCGRT, FDFT1, FDPS, FERMT1, FERMT2, FEZ1, FEZ2, FGFR3, FGGY, FHL2, FHL3, FILIP1L, FIS1, FKBP1A, FKBP3, FKBP4, FKBP7, FKBP8, FKBP9, FLNA, FLNB, FLOT1, FLOT2, FLYWCH2, FN1, FNBP1L, FNTA, FOS, FOSB, FOSL1, FOSL2, FOXA1, FSCN1, FSTL1, FSTL3, FTH1, FTL, FUCA1, FUNDC1, FUNDC2, FXYD1, FXYD3, G0S2, GABARAPL2, GABPB1, GADD45A, GADD45B, GADD45GIP1, GALE, GALNT1, GALNT3, GAMT, GANAB, GAPDH, GAS2L1, GAS6, GATA2, GATA3, GCHFR, GCLC, GDF15, GDI1, GDI2, GEM, GET3, GGCT, GHITM, GID8, GINM1, GIPC1, GLIPR2, GLMP, GLRX2, GLRX3, GLRX5, GLT8D1, GLTP, GLUL, GMFG, GMNN, GNA15, GNAI1, GNAI2, GNAS, GNB1, GNB4, GNG12, GNL3, GNPAT, GNPDA1, GOLGA7, GOLT1B, GOPC, GOT2, GPAA1, GPANK1, GPBP1, GPNMB, GPR15LG, GPR160, GPRC5A, GPS1, GPX2, GPX3, GPX4, GPX8, GRHPR, GSDMD, GSN, GSPT1, GSTA4, GSTM3, GSTM4, GSTO1, GSTP1, GTF2A2, GTF2H5, GTF2I, GTF3A, GTF3C6, GUK1, GYG1, GYPC, H1-0, H1-2, HACD3, HADH, HARS1, HBEGF, HCFC1R1, HDAC5, HDLBP, HEBP2, HES1, HES4, HEXB, HIKESHI, HILPDA, HINT1, HIP1, HLA-A, HLA-B, HLA-C, HLA-DMA, HLA-DPA1, HLA-DPB1, HLA-DRA, HLA-DRB1, HLA-DRB5, HLA-E, HLA-F, HM13, HMG20B, HMGA1, HMGB3, HMGCS1, HMGN1, HMGN3, HMOX2, HNMT, HNRNPA1, HNRNPA2B1, HNRNPA3, HNRNPDL, HNRNPH1, HNRNPH3, HNRNPK, HNRNPM, HOOK2, HOOK3, HOPX, HOXA10, HOXB7, HPF1, HPGD, HS3ST1, HSBP1L1, HSD17B10, HSD17B12, HSD17B2, HSF1, HSP90AA1, HSP90B1, HSPA1A, HSPA1B, HSPA2, HSPA4, HSPA5, HSPA6, HSPA8, HSPB1, HSPD1, HSPE1, HTRA1, HYAL2, ICA1, ICMT, ID1, ID3, IDH1, IDH2, IDH3A, IDH3G, IDI1, IER2, IER3, IFI27, IFI27L1, IFI27L2, IFI6, IFITM2, IFITM3, IFNGR2, IFT25, IFT43, IGFBP2, IGFBP3, IGFBP4, IGFBP5, IGFBP6, IGFBP7, IK, IKBIP, IL1RN, IL20RA, IL32, ILF3, ILK, IMMP1L, INAFM1, INAVA, INO80C, INSIG1, INSR, INTS6, IRF2BP2, IRF2BPL, IRF6, ISCA1, ISCU, ISG15, ISOC1, ISYNA1, ITFG1, ITGA1, ITGA6, ITGAV, ITGB1, ITGB1BP1, ITGB4, ITGB6, ITM2C, ITPA, ITSN2, JAG1, JAK1, JMJD1C, JPT1, JUN, JUP, KANK2, KCNJ15, KCNK6, KCNMB1, KCNN4, KCNS3, KDELR1, KDELR2, KDM5B, KDM6B, KIAA0040, KIF5B, KLC1, KLF10, KLF2, KLF3, KLF5, KLF6, KLF9, KLHDC2, KLHDC3, KLHDC8B, KMT2E, KRT10, KRT13, KRT17, KRT18, KRT19, KRT7, KRT8, KRTCAP2, KRTCAP3, KTN1, KYNU, LAD1, LAGE3, LAMA4, LAMB1, LAMB2, LAMB3, LAMC1, LAMP1, LAMTOR1, LAMTOR2, LAPTM4A, LARP7, LASP1, LBH, LCN2, LDAF1, LDHA, LDHB, LEAP2, LENG1, LEPROT, LGALS1, LGALS3, LGALS3BP, LGALS9, LGI4, LGMN, LIMA1, LIMCH1, LIMD2, LIMS1, LIPH, LITAF, LIX1L, LMCD1, LMF2, LMNA, LMO4, LPP, LRATD1, LRMDA, LRP10, LRPAP1, LRRC59, LRRFIP1, LRRFIP2, LSM1, LSM10, LSM4, LSM5, LSM7, LSR, LURAP1L, LY6D, LY6K, LYPD3, LYPD6B, LYPLA1, MACF1, MACROH2A1, MAF1, MAFF, MAGED1, MAGED2, MAGEH1, MAL2, MANBAL, MAOA, MAP1B, MAP1LC3A, MAP2K2, MAP3K7CL, MAP3K8, MAP4, MAP4K4, MAP7D1, MAPK13, MAPK1IP1L, MAPK3, MAPK6, MARCKS, MARCKSL1, MARVELD1, MAST4, MAX, MAZ, MBOAT7, MCCC2, MCRIP1, MCRIP2, MCRS1, MDK, MDM2, MDM4, MEAF6, MECOM, MED19, MED8, MEF2C, MEST, MFGE8, MGLL, MGP, MGST1, MGST2, MGST3, MIDN, MIF, MKKS, MKNK2, MLEC, MMP14, MMP24OS, MOB1A, MOB2, MOB4, MOCS1, MORF4L1, MPC1, MPG, MPHOSPH6, MPHOSPH8, MPRIP, MPST, MPZL2, MRFAP1, MRPL12, MRPL13, MRPL16, MRPL28, MRPL34, MRPL35, MRPL47, MRPL57, MRPS10, MRPS11, MRPS2, MRPS33, MRPS34, MSI2, MSMO1, MSN, MSRA, MSRB3, MSX2, MT-ATP6, MT-CO1, MT-CO2, MT-CO3, MT-CYB, MT-ND1, MT-ND2, MT-ND3, MT-ND4, MT-ND4L, MT-ND5, MT-ND6, MT1E, MT1X, MT2A, MTCH1, MTHFD2, MTMR2, MTX2, MUC1, MVD, MVP, MXD1, MXD4, MXRA7, MYADM, MYCL, MYDGF, MYG1, MYH11, MYH9, MYL12A, MYL6, MYL9, MYLIP, MYLK, MYO1B, MYO1C, MYO6, MZT2A, MZT2B, NAA10, NAA38, NABP2, NACA, NAMPT, NAP1L1, NAPRT, NBEAL1, NBL1, NCOA7, NCOR1, NDFIP1, NDFIP2, NDRG1, NDUFA1, NDUFA12, NDUFA3, NDUFA7, NDUFA9, NDUFAF3, NDUFB1, NDUFB2, NDUFB6, NDUFC1, NDUFS4, NDUFS7, NECAP2, NECTIN2, NECTIN4, NEDD4L, NELFE, NEXN, NFAT5, NFATC3, NFE2L2, NFIC, NFKBIA, NFKBIZ, NFU1, NHERF2, NHP2, NID1, NKAP, NMB, NMD3, NME3, NME4, NNMT, NOL7, NONO, NOSIP, NOTCH3, NPC2, NPEPPS, NPM3, NPTN, NQO1, NQO2, NR1H2, NR2F2, NR3C1, NR4A2, NRBP1, NREP, NSG1, NSL1, NSMCE4A, NSUN6, NT5C3B, NT5DC2, NTHL1, NTMT1, NTN4, NUCB1, NUCB2, NUCLEOLIN, NUDC, NUDT14, NUDT5, NUFIP2, NUPR1, NUTF2, OAT, OAZ2, OCIAD2, ODC1, OPTN, ORMDL2, OSBPL8, OSTC, OSTF1, OVOL1, OXA1L, P3H1, P4HA2, P4HB, P4HTM, PABPC1, PADI3, PAFAH1B3, PAG1, PALLD, PAM, PARK7, PARVA, PBX1, PCBD1, PCBP4, PCMT1, PCNP, PCOLCE, PCP4L1, PCYT2, PDAP1, PDCD4, PDGFA, PDHA1, PDHB, PDIA3, PDLIM1, PDLIM2, PDLIM5, PDLIM7, PDXK, PEA15, PEAK1, PEF1, PELO, PEPD, PERP, PET100, PFDN1, PFDN4, PFKL, PFKP, PFN1, PFN2, PGAM1, PGD, PGF, PGM2L1, PGRMC1, PHACTR2, PHB2, PHF11, PHLDA1, PHLDA2, PHLDA3, PHLDB1, PHPT1, PICALM, PIGF, PIGT, PIGX, PIH1D1, PIM1, PIM3, PIN1, PIR, PKIG, PKP3, PLA2G12A, PLA2G2F, PLAAT3, PLAAT4, PLAC9, PLAT, PLAUR, PLBD1, PLCG2, PLCXD2, PLD3, PLEC, PLEKHJ1, PLEKHO1, PLGRKT, PLIN3, PLK3, PLOD1, PLP2, PLPP2, PLS3, PMEPA1, PMM1, PMP22, PMPCA, PNISR, PNKP, PNMA1, PNPLA2, PNPLA8, PNRC1, PNRC2, POLD2, POLR1D, POLR1F, POLR1H, POLR2C, POLR2E, POLR2G, POLR2H, POLR3GL, POMP, PON2, PPARG, PPDPF, PPFIBP1, PPIB, PPIC, PPID, PPIG, PPIL4, PPM1G, PPP1CA, PPP1CB, PPP1R10, PPP1R11, PPP1R12A, PPP1R12B, PPP1R14A, PPP1R14B, PPP1R15B, PPP1R18, PPP2CB, PPP2R1A, PPP2R3C, PPP3CA, PPT1, PQBP1, PRADC1, PRAF2, PRDX2, PRDX4, PRDX5, PRELID3B, PRKAG1, PRKAR1A, PRKDC, PRKRA, PRMT1, PRMT2, PRP4K, PRPF31, PRR13, PRRC2C, PRRG4, PRSS22, PRSS23, PRXL2A, PRXL2C, PSAP, PSCA, PSENEN, PSIP1, PSMA1, PSMA5, PSMB1, PSMB5, PSMB6, PSMB7, PSMB9, PSMC1, PSMC2, PSMC3, PSMC4, PSMC5, PSMD1, PSMD10, PSMD13, PSMD2, PSMD3, PSMD4, PSMD6, PSMD7, PSMD8, PSMF1, PTBP3, PTEN, PTGES, PTGR1, PTK2, PTK7, PTMA, PTMS, PTOV1, PTP4A2, PTP4A3, PTPA, PTPN2, PTPRE, PTPRF, PTPRS, PTRHD1, PTTG1IP, PUF60, PURA, PYCARD, PYURF, QDPR, QPCT, QSOX1, R3HCC1, RAB11A, RAB11B, RAB11FIP1, RAB13, RAB1A, RAB21, RAB23, RAB25, RAB2A, RAB31, RAB32, RAB34, RAB38, RAB5A, RAB5C, RAB5IF, RAB7A, RAB8A, RAB9A, RABAC1, RAC1, RAD23A, RAD51C, RALBP1, RALY, RAMP1, RAN, RAP1A, RAP1B, RAP2B, RARS1, RARS2, RASD1, RASSF1, RASSF7, RBBP4, RBBP7, RBCK1, RBFA, RBFOX2, RBM23, RBM3, RBM39, RBM42, RBM47, RBPJ, RBPMS, RBX1, RCN1, RCSD1, RDX, REEP3, REEP4, REEP5, REL, RERG, REXO2, RFTN1, RFXANK, RGCC, RGS16, RGS2, RGS5, RHOA, RHOB, RHOC, RHOG, RHOV, RIC8A, RILPL2, RIN2, RNASEH1, RNASEH2C, RNASET2, RNF115, RNF128, RNF130, RNF149, RNF167, RNF181, RNF187, RNF19A, RNF24, RNF39, RNF5, RNF7, RNH1, RNMT, RO60, ROCK1, ROMO1, RPA3, RPL10A, RPL11, RPL12, RPL13, RPL13A, RPL14, RPL17, RPL18, RPL18A, RPL19, RPL21, RPL22, RPL23, RPL23A, RPL24, RPL26, RPL27, RPL27A, RPL28, RPL29, RPL3, RPL30, RPL31, RPL32, RPL34, RPL35, RPL35A, RPL36, RPL36A, RPL37, RPL37A, RPL38, RPL39, RPL39L, RPL4, RPL41, RPL6, RPL7, RPL7L1, RPL8, RPL9, RPLP0, RPLP1, RPLP2, RPS10, RPS11, RPS12, RPS13, RPS14, RPS15, RPS15A, RPS17, RPS18, RPS19, RPS2, RPS20, RPS21, RPS23, RPS24, RPS25, RPS26, RPS27, RPS27A, RPS27L, RPS28, RPS29, RPS3, RPS3A, RPS4X, RPS4Y1, RPS5, RPS6, RPS7, RPS8, RPSA, RRAGA, RRAGC, RRAS, RRBP1, RRP7A, RSL1D1, RSRP1, RSU1, RTF1, RTL8A, RTL8C, RTN4, RTRAF, RUVBL2, RWDD1, S100A10, S100A11, S100A14, S100A16, S100A2, S100A3, S100A4, S100A6, S100A9, S100P, SAE1, SAP18, SAT1, SBDS, SCAMP2, SCAND1, SCCPDH, SCD, SCNM1, SDC1, SDC2, SDC4, SDCBP2, SDHA, SDHD, SEC13, SEC22B, SEC23A, SEC61B, SELENOH, SELENOM, SELENOS, SELENOW, SERF2, SERINC2, SERINC3, SERINC5, SERPINB5, SERPINB6, SERPINE1, SERPINF1, SERPING1, SERPINH1, SERPINI1, SERTAD3, SET, SETD5, SF3B2, SF3B5, SFN, SFPQ, SFT2D1, SFXN3, SGCB, SGPL1, SH3BGRL, SH3GLB1, SH3YL1, SHARPIN, SHC1, SHMT2, SHROOM1, SIAH2, SIGIRR, SIGMAR1, SINHCAF, SIRT2, SKA2, SKIL, SLBP, SLC14A1, SLC16A3, SLC20A1, SLC25A11, SLC25A3, SLC25A36, SLC2A1, SLC2A3, SLC35B3, SLC35H1, SLC38A1, SLC38A2, SLC39A1, SLC39A13, SLC39A4, SLC39A6, SLC39A7, SLC44A1, SLC44A2, SLC44A3, SLC50A1, SLC66A3, SLC75A1, SLCO3A1, SLPI, SLU7, SMAD2, SMAGP, SMAP1, SMARCB1, SMC4, SMIM10, SMIM10L1, SMIM12, SMIM14, SMIM22, SMIM26, SMIM3, SMIM30, SMIM5, SMIM7, SMS, SMTN, SMUG1, SMYD2, SMYD3, SNAI2, SNAPC3, SNAPC5, SNCG, SND1, SNF8, SNRNP25, SNRNP35, SNRPD1, SNRPD2, SNRPE, SNRPF, SNRPG, SNW1, SNX17, SNX3, SNX31, SNX5, SNX6, SOCS2, SOD2, SOD3, SORBS3, SORL1, SOWAHC, SPAG7, SPAG9, SPCS1, SPINK1, SPINT1, SPINT2, SPOCD1, SPON2, SPOP, SPRY1, SPTBN1, SPTSSB, SQSTM1, SRI, SRP19, SRP72, SRPK1, SRRM1, SRSF10, SRSF11, SRSF5, SRSF6, SSB, SSBP2, SSH3, SSNA1, SSPN, SSR2, SSRP1, ST14, ST3GAL5, ST6GALNAC6, STAP2, STARD10, STAT3, STAU1, STEAP1, STING1, STK17A, STK24, STK38L, STMN1, STOM, STOML2, STRAP, STT3B, STX10, STX12, STX4, STX8, STXBP2, SUB1, SUCLG1, SUMO1, SUMO3, SURF4, SVIP, SYNGR2, SYNPO2, SYPL1, SYT8, SYTL1, SYTL2, SZRD1, TACC1, TACSTD2, TADA3, TAF7, TAGLN, TAGLN2, TALDO1, TAX1BP1, TAX1BP3, TBCA, TBCB, TBCC, TBL1XR1, TBX2, TBX3, TCEAL3, TCF4, TCIM, TCP1, TENT5A, TERF1, TESC, TFG, TFPI, TGFB1, TGFB1I1, TGFBI, TGIF1, THBS1, THEM6, TIMM10B, TIMM17A, TIMM50, TIMM8B, TIMP1, TIMP2, TIMP3, TINAGL1, TINF2, TIPARP, TJP1, TLN1, TM2D2, TM4SF1, TM7SF3, TMA7, TMBIM4, TMBIM6, TMC4, TMED5, TMED9, TMEM109, TMEM11, TMEM126B, TMEM134, TMEM147, TMEM14A, TMEM14C, TMEM154, TMEM165, TMEM167A, TMEM18, TMEM183A, TMEM205, TMEM230, TMEM242, TMEM256, TMEM258, TMEM40, TMEM41A, TMEM43, TMEM47, TMEM50A, TMEM50B, TMEM51, TMEM54, TMEM97, TMEM9B, TMPRSS4, TMSB10, TMSB4X, TMT1A, TMX3, TNFAIP2, TNFRSF12A, TNFRSF1A, TNFRSF21, TNFSF10, TNFSF12, TNIP1, TNIP2, TNRC6B, TNS1, TNS2, TNS3, TOB1, TOB2, TOMM7, TOR1AIP1, TOR1AIP2, TOX4, TP53I3, TPD52, TPD52L2, TPGS1, TPM1, TPM2, TPM4, TPPP3, TRA2A, TRAF4, TRAPPC1, TRAPPC4, TRAPPC6A, TRIAP1, TRIB1, TRIB2, TRIM29, TRIM31, TRIM47, TRIP6, TRIR, TRPV2, TSC22D1, TSC22D3, TSC22D4, TSNAX, TSPAN1, TSPAN13, TSPAN3, TSPAN31, TSPAN4, TSPAN6, TSPAN8, TSPO, TSPYL1, TSSC4, TSTD1, TTC1, TUBA1A, TUBA1B, TUBA4A, TUBB, TUBB6, TUBG1, TULP3, TWF2, TXN, TXN2, TXNDC15, TXNDC17, TXNIP, TXNL1, TYMP, UACA, UBA2, UBA52, UBALD2, UBB, UBC, UBE2A, UBE2D2, UBE2E1, UBE2E2, UBE2F, UBE2J1, UBE2L3, UBE2V2, UBL3, UBL5, UBXN1, UBXN4, UCP2, UFD1, UFSP2, UGP2, UHMK1, UPF2, UPK1A, UPK1B, UPK2, UPK3A, UPK3B, UPP1, UQCC2, UQCC5, UQCR10, UQCR11, UQCRC1, UQCRH, UQCRQ, URM1, UROD, UROS, USE1, UTRN, VAMP2, VAMP3, VAMP5, VAMP8, VASP, VCL, VCP, VDAC2, VDAC3, VEGFA, VGLL1, VIM, VKORC1, VMP1, VOPP1, VPS25, VPS26B, VPS28, VPS35, VPS4A, VPS51, VPS72, VSIG2, VSIR, WASF2, WASHC3, WDR1, WDR13, WDR41, WDR45, WDR46, WDR54, WDR72, WEE1, WFDC2, WHR1, WIPI1, WSB1, WTAP, XRCC5, XRCC6, YBEY, YBX1, YEATS4, YIF1A, YIF1B, YIPF2, YIPF3, YIPF5, YWHAE, YWHAH, YWHAQ, YWHAZ, ZBTB38, ZC3H12A, ZCCHC17, ZEB2, ZFAND2A, ZFAND2B, ZFAND5, ZFP36L1, ZFP36L2, ZG16B, ZMAT2, ZMAT3, ZMYND8, ZNF148, ZNF22, ZNF24, ZNF32, ZNF385A, ZNF428, ZNF503, ZNF511, ZNF562, ZNF580, ZNF593, ZNF626, ZNF655, ZNHIT1, ZYX
Column: 12935_2024_3465_MOESM5_ESM.xlsx-Sheet1-mCAF_genes

Genes (1445): A2M, AAMDC, ABHD11, ABI3, ABL2, ABRACL, ACOT13, ACOX1, ACP5, ACTB, ACTN4, ACTR2, ACTR3, ADAM10, ADAM17, ADAP2, ADGRF1, ADI1, ADIRF, ADISSP, ADNP, ADPGK, ADSS2, AGR2, AGRN, AHR, AIF1, AIG1, AKAP13, AKR1A1, AKR1B1, AKR1B10, AKR1C1, AKR1C2, AKR1C3, ALDH1L1, ALDH2, ALDOA, ALKBH7, ALOX5, ALOX5AP, AMIGO2, ANAPC16, ANGPTL4, ANKRD37, ANP32B, ANXA1, ANXA4, ANXA5, AP1B1, AP1M2, AP1S1, AP1S2, AP2S1, APOBEC3C, APOC1, APOE, APOL1, APOL2, APP, AQP3, AREG, ARF4, ARF6, ARGLU1, ARHGAP18, ARHGDIB, ARID5A, ARL14, ARL4C, ARL5A, ARL6IP1, ARL6IP5, ARPC1A, ARPC1B, ARPC3, ARPC4, ARPC5, ARRB2, ASAH1, ASPH, ASS1, ATF3, ATG3, ATP1A4, ATP1B1, ATP1B3, ATP5F1B, ATP5F1C, ATP5F1D, ATP5IF1, ATP5MC1, ATP5MC2, ATP5ME, ATP5MJ, ATP5MK, ATP5PF, ATP6AP1, ATP6AP2, ATP6V0B, ATP6V0D1, ATP6V0E1, ATP6V1B2, ATP6V1F, ATP8B1, AURKAIP1, AVPI1, AXL, B2M, B4GALT1, B4GALT4, BAG1, BAG3, BAMBI, BAX, BBLN, BCAM, BCAP31, BCAS1, BCAS2, BCL10, BCL2A1, BEX2, BEX3, BICDL2, BIRC3, BLCAP, BLOC1S1, BLVRA, BMP2, BPGM, BSG, BST2, BTBD16, BTF3, BTF3L4, BTG1, BTG2, BZW2, C12orf57, C19orf33, C19orf53, C1QA, C1QB, C1QC, C1orf162, C1orf21, C1orf54, C1orf56, C3, C5AR1, CA12, CALHM6, CALM1, CALM3, CAMK1, CAMK2N1, CAMTA1, CAP1, CAPG, CAPN1, CAPNS2, CAPS, CAPZA2, CAPZB, CARD16, CARD19, CASP1, CASP4, CAST, CBX3, CCDC107, CCDC34, CCDC85B, CCL20, CCL3, CCL3L3, CCL4, CCL4L2, CCND1, CCNG2, CCT2, CCT3, CD14, CD151, CD24, CD2AP, CD300A, CD37, CD4, CD40, CD44, CD46, CD48, CD52, CD53, CD55, CD59, CD68, CD69, CD74, CD81, CD83, CD86, CD9, CD99, CDC42, CDC42EP4, CDC42EP5, CDC42SE1, CDC50B, CDH1, CDK4, CDKN2A, CEBPB, CELF2, CEP15, CETN2, CETN3, CFAP68, CFDP1, CFL1, CFLAR, CHCHD10, CHCHD5, CHMP1B, CHMP2B, CHMP3, CHMP4B, CHP1, CHPF, CIAO2A, CIMAP1B, CISD3, CITED2, CKAP4, CKB, CKLF, CKS2, CLCN3, CLDN1, CLDN23, CLDN4, CLDN7, CLEC2B, CLEC7A, CLIC1, CLK1, CLMB, CLN8, CLTA, CLU, CMTM3, CMTM6, CNIH4, CNN3, CNPY2, CNPY3, COA3, COA4, COBLL1, COMMD6, COMMD9, COPE, CORO1A, CORO1B, CORO1C, COTL1, COX14, COX20, COX4I1, COX5B, COX6A1, COX6B1, COX6C, COX7A2, COX7B, COX7C, COXFA4, COXFA4L3, CPVL, CRABP2, CRACR2B, CRB3, CREG1, CREM, CRIP2, CRIPT, CROT, CSDE1, CSF1R, CSF2RA, CSNK1A1, CSNK1E, CSRNP1, CST3, CSTB, CTNNB1, CTNND1, CTSA, CTSB, CTSC, CTSD, CTSE, CTSL, CTSS, CTSZ, CTTN, CUTA, CXADR, CXCL16, CXCL17, CXCL2, CXCL3, CXCL8, CXCR4, CYB5A, CYB5R1, CYBA, CYBB, CYBC1, CYP3A5, CYP4B1, CYRIB, CYSTM1, CYTIP, DAAM1, DAB2, DAP, DBNL, DCK, DDAH2, DDR1, DDT, DDX17, DDX24, DEFB1, DGKH, DGUOK, DHRS2, DHRS3, DHRS7, DMKN, DNAJA1, DNAJB1, DNAJB9, DNAJC19, DNASE2, DNMT1, DOK2, DPM3, DPP7, DPY30, DPYSL2, DRAM2, DRAP1, DSG2, DSP, DST, DSTN, DUSP1, DYNC1I2, DYNLL1, DYNLT1, EBPL, ECHDC2, EEF1A1, EEF2, EFNA1, EFNB1, EGLN3, EHF, EI24, EIF2S2, EIF2S3, EIF3E, EIF4A3, EIF4B, EIF4E, EIF5, EIF5A, EIF5B, EIF6, ELF1, ELF3, ELOB, EMP1, EMP2, EMP3, ENAH, ENTPD1, EPCAM, EPHA2, EPHX1, EPS8, EPS8L2, EPSTI1, ERBB2, ERBB3, ERCC1, ERG28, ERGIC3, ERH, ERO1A, ERP27, ERP44, ERRFI1, ERV3-1, ETS2, EVI2A, EVI2B, EVL, EXOC7, EZR, F11R, FAABTP, FAAP20, FABP4, FABP5, FABP6, FAM133B, FAM162A, FAM174A, FAM174B, FAM3B, FAM3C, FBLN1, FBP1, FCER1G, FCGR2A, FCGR3A, FCGRT, FDFT1, FDPS, FERMT1, FERMT3, FGFR3, FGGY, FGL2, FHL2, FLNB, FLOT1, FNBP1, FNBP1L, FOSL1, FOXA1, FOXN3, FPR1, FTL, FXYD3, FXYD5, FYB1, G0S2, GAA, GADD45A, GADD45B, GALE, GALNT1, GALNT3, GATA2, GATA3, GCA, GCLC, GCLM, GCSH, GDF15, GGCT, GID8, GIMAP4, GIPC1, GLA, GLIPR1, GLO1, GLRX, GLTP, GLUL, GM2A, GMFG, GMNN, GNA13, GNA15, GNAI2, GNAQ, GNL3, GOT2, GPNMB, GPR15LG, GPR183, GPR34, GPR65, GPRC5A, GPRC5C, GPSM3, GPX1, GPX2, GRB2, GRINA, GRN, GSN, GSTM3, GSTM4, GSTO1, GSTO2, GSTP1, GTF2B, GTF2H5, GTF2I, GTF3A, GYPC, H1-2, H2AJ, H2AZ1, H2AZ2, HACD3, HAVCR2, HCK, HCLS1, HCST, HDGF, HEBP2, HERPUD1, HES1, HES4, HEXA, HEXB, HIF1A, HIGD1A, HILPDA, HINT1, HLA-A, HLA-B, HLA-C, HLA-DMA, HLA-DMB, HLA-DPA1, HLA-DPB1, HLA-DQA1, HLA-DQB1, HLA-DRA, HLA-DRB1, HLA-DRB5, HLA-E, HLA-F, HMGA1, HMGB2, HMGCS1, HMGN2, HMOX1, HNMT, HNRNPA0, HNRNPA1, HNRNPDL, HNRNPH1, HOOK2, HOXB7, HP1BP3, HPGD, HRAS, HS3ST1, HSBP1, HSBP1L1, HSD17B2, HSP90AA1, HSP90B1, HSPA1A, HSPA1B, HSPA5, HSPA6, HSPA8, HSPB1, HSPD1, HSPH1, HTRA1, IAH1, ICA1, ICAM1, ID1, ID2, ID3, IDH1, IDH2, IDI1, IER2, IER3, IER5, IFI16, IFI27, IFI30, IFI35, IFI44, IFI6, IFITM2, IFITM3, IFNGR1, IFNGR2, IFRD1, IGFBP2, IGFBP3, IGFBP4, IGFBP5, IGFBP7, IGSF6, IL13RA1, IL18, IL1B, IL1RN, IL20RA, IMMP1L, IMPDH2, INAVA, INO80C, INSIG1, INSR, IP6K2, IRF2BPL, IRF6, IRF7, IRF8, ISG15, ISG20, ISOC1, ITGA3, ITGB1, ITGB2, ITGB4, ITGB6, ITM2B, JMJD1C, JUN, JUP, KCNJ15, KCTD12, KDELR2, KDM5B, KDM6B, KGD4, KLF3, KLF4, KLF5, KLF6, KNOP1, KRT10, KRT13, KRT17, KRT18, KRT19, KRT7, KRT8, KRTCAP2, KRTCAP3, KTN1, LAD1, LAIR1, LAMB3, LAMP2, LAMTOR5, LAP3, LAPTM4A, LAPTM4B, LAPTM5, LAT2, LCN2, LCP1, LCP2, LDAF1, LDHA, LDHB, LEAP2, LEPROT, LEPROTL1, LGALS1, LGALS3, LGALS9, LGMN, LIMA1, LIMCH1, LIMS1, LIPA, LIPH, LITAF, LMNA, LMO4, LMO7, LPAR6, LPP, LPXN, LRATD1, LSM5, LSM7, LSP1, LSR, LST1, LUC7L3, LY6D, LY6E, LY6K, LY86, LY96, LYN, LYPD3, LYPD6B, LYPLA1, LYPLA2, LYZ, M6PR, MACROH2A1, MAFB, MAL2, MANBAL, MAOA, MAP3K8, MAPK13, MARCKSL1, MAST4, MBNL1, MBOAT7, MCL1, MCRIP2, MDK, MDM2, MDM4, MEA1, MEAF6, MECOM, MEF2C, METTL26, METTL9, MFSD1, MGST1, MGST2, MICOS13, MIEN1, MIF, MINDY2, MLF2, MMP24OS, MNDA, MOB1A, MORF4L2, MPST, MPZL2, MRPL20, MRPL24, MRPL27, MRPL32, MRPL33, MRPL36, MRPL42, MRPL57, MRPS21, MRPS26, MRPS33, MRPS34, MS4A4A, MS4A6A, MS4A7, MSI2, MSMO1, MSN, MSR1, MSX2, MT-ATP6, MT-CO1, MT-CO2, MT-CO3, MT-CYB, MT-ND1, MT-ND2, MT-ND3, MT-ND4, MT-ND4L, MT-ND5, MT-ND6, MT1X, MT2A, MTHFD2, MTLN, MTX2, MUC1, MX1, MXD1, MYC, MYCL, MYL12A, MYL12B, MYL6B, MYO1F, MYO6, MZT2A, MZT2B, NAA38, NAA50, NACA, NAGK, NAMPT, NANS, NAXE, NBDY, NBEAL1, NCBP2AS2, NCF1, NCF2, NCF4, NCKAP1, NCKAP1L, NCOA4, NCOA7, NDFIP2, NDRG1, NDRG2, NDUFA1, NDUFA13, NDUFA5, NDUFA7, NDUFAF8, NDUFB1, NDUFB10, NDUFB2, NDUFB4, NDUFB7, NDUFB9, NDUFC1, NDUFC2, NDUFS5, NDUFS6, NECAP2, NECTIN4, NENF, NET1, NFATC3, NFIA, NFKB1, NFKBIA, NFKBID, NFKBIE, NFKBIZ, NHP2, NINJ1, NMD3, NME1, NME3, NME4, NOC2L, NPC2, NPDC1, NQO1, NR2F6, NR4A1, NR4A2, NR4A3, NSG1, NSUN6, NUCB1, NUCKS1, NUDT16, NUDT3, NUDT4, NUPR1, OAZ1, OCIAD2, ODC1, ODF2L, OGFRL1, OLFML3, OLR1, OST4, OSTF1, OTULINL, OVOL1, PA2G4, PABPC1, PADI3, PAFAH1B3, PAIP1, PAK1, PARVG, PAWR, PBX1, PCBD1, PCBP2, PCP4L1, PDCD5, PDCD6, PDE4B, PDIA3, PDLIM1, PEA15, PEBP1, PERP, PET100, PEX13, PFDN4, PFN1, PFN2, PGRMC1, PHACTR1, PHF14, PHLDA1, PHLDA2, PHLDA3, PICALM, PIGF, PIM1, PIN4, PIR, PKIB, PKP3, PLA2G2F, PLAAT3, PLAAT4, PLAU, PLAUR, PLCXD2, PLD3, PLD4, PLEK, PLEKHO1, PLIN2, PLK3, PLPP1, PLPP2, PLS3, PLSCR1, PLTP, PLXDC2, PMP22, PNKD, PNPLA2, PNRC1, POLR1D, POLR1F, POLR2I, POLR2J, POLR2J3, POLR2K, POLR2L, PPARG, PPDPF, PPIC, PPIF, PPP1CB, PPP1R14B, PPP1R15A, PPP1R18, PPP2R2A, PPP3CA, PPT1, PRDM1, PRDX2, PRDX4, PRDX5, PRELID3B, PRMT9, PRRC2C, PRSS22, PRSS23, PRXL2A, PSAP, PSCA, PSMA7, PSMB4, PSMB5, PSMB6, PSMB9, PSMD7, PSME2, PSMG3, PTGER4, PTGES, PTGES3, PTGR1, PTGS2, PTP4A2, PTPN6, PTPRC, PTPRE, PTPRF, PTPRS, PTRHD1, PYCARD, PYURF, QKI, QSOX1, RAB10, RAB11A, RAB11FIP1, RAB13, RAB18, RAB20, RAB21, RAB25, RAB2A, RAB31, RAB32, RAB38, RAB40B, RAB4A, RAB6A, RAB8A, RAC2, RACK1, RALBP1, RANBP1, RAP1A, RAP2B, RASSF4, RASSF7, RB1, RBBP4, RBIS, RBMS1, RBPJ, RBPMS, RCN1, RCN2, RDX, REL, RERE, REXO2, RGCC, RGS1, RGS10, RGS19, RGS2, RHOA, RHOBTB3, RHOG, RHOV, RILPL2, RIN2, RIPK2, RNASE6, RNASET2, RND3, RNF10, RNF11, RNF128, RNF13, RNF130, RNF19A, RNF39, ROMO1, RPL10A, RPL11, RPL12, RPL13, RPL13A, RPL14, RPL15, RPL17, RPL18, RPL18A, RPL19, RPL21, RPL22, RPL23, RPL23A, RPL24, RPL26, RPL27A, RPL28, RPL29, RPL3, RPL30, RPL31, RPL32, RPL34, RPL35A, RPL36, RPL36A, RPL37, RPL37A, RPL38, RPL39, RPL4, RPL41, RPL5, RPL6, RPL7, RPL7A, RPL8, RPLP0, RPLP1, RPN2, RPS10, RPS12, RPS14, RPS15, RPS15A, RPS17, RPS18, RPS19BP1, RPS2, RPS21, RPS26, RPS27, RPS27A, RPS27L, RPS28, RPS29, RPS3, RPS3A, RPS4X, RPS4Y1, RPS5, RPS6, RPS7, RPS8, RPSA, RSL24D1, RTF1, RTL8A, RTN4, S100A10, S100A11, S100A13, S100A14, S100A16, S100A2, S100A4, S100A6, S100A9, S100P, SAMHD1, SAMSN1, SARAF, SAT1, SBDS, SCAMP2, SCCPDH, SCD, SCO2, SCOC, SCP2, SDC1, SDC4, SDCBP, SDCBP2, SDF2L1, SDHAF3, SDHC, SEC11C, SEC22B, SEC61B, SEC61G, SELENOH, SELENOK, SELENOP, SELENOW, SERINC2, SERINC3, SERINC5, SERPINA1, SERPINB1, SERPINB5, SERPINB9, SERPINF1, SET, SETD5, SF3B6, SFN, SGK1, SH3BGRL, SH3BGRL3, SH3KBP1, SH3YL1, SINHCAF, SIRPA, SKP1, SLC14A1, SLC16A3, SLC20A1, SLC25A4, SLC25A6, SLC2A1, SLC2A3, SLC38A1, SLC38A2, SLC39A4, SLC39A6, SLC44A3, SLC7A7, SLCO2B1, SLIRP, SLPI, SMAGP, SMCO4, SMIM14, SMIM15, SMIM22, SMIM26, SMIM30, SMIM5, SMYD3, SNAI2, SNCG, SNRPD1, SNRPD2, SNRPE, SNRPF, SNRPG, SNX10, SNX2, SNX31, SNX6, SOCS3, SOD1, SOD2, SON, SOWAHC, SOX4, SPAG16, SPATS2L, SPCS3, SPI1, SPINK1, SPINT1, SPINT2, SPOCD1, SPP1, SPTBN1, SPTSSA, SPTSSB, SQLE, SQOR, SQSTM1, SRGN, SRI, SRP9, SRPK1, SRSF1, SRSF10, SRSF11, SRSF6, SRSF7, SRSF9, SSH3, SSR1, SSR3, SSR4, ST13, ST3GAL4, ST3GAL5, STAP2, STARD10, STAT1, STAU1, STEAP1, STK17B, STK4, STMN1, STMP1, STX11, STX7, SUB1, SUMF2, SUMO1, SUMO2, SUN1, SVIP, SWI5, SYNGR2, SYPL1, SYT8, SYTL1, TACC1, TACSTD2, TAOK3, TAP1, TAX1BP1, TAX1BP3, TBCA, TBL1XR1, TBX3, TBXAS1, TCEA1, TCEAL4, TCEAL8, TCEAL9, TCIM, TESC, TGFB1, TGFBI, TGIF1, THEM6, THEMIS2, TIMM13, TIMP1, TIMP2, TIMP3, TINAGL1, TJP1, TLE5, TM2D1, TM4SF1, TMA7, TMC4, TMCO1, TMED2, TMED3, TMED4, TMED9, TMEM106B, TMEM134, TMEM141, TMEM147, TMEM14A, TMEM154, TMEM176A, TMEM176B, TMEM205, TMEM208, TMEM40, TMEM41A, TMEM50B, TMEM54, TMEM59, TMEM97, TMPRSS4, TMSB10, TMSB4X, TMT1A, TNFAIP2, TNFAIP3, TNFAIP8, TNFRSF12A, TNFRSF1B, TNFRSF21, TNFSF10, TNFSF12, TNFSF13B, TNRC6B, TOB1, TOB2, TOLLIP, TOMM20, TOMM7, TOP2B, TOR1AIP2, TPM1, TPM3, TPP1, TRA2A, TRA2B, TRAF4, TRAK1, TRAPPC2L, TREM2, TRIM29, TRIM31, TRIOBP, TRMT112, TRPT1, TSC22D1, TSC22D3, TSFM, TSPAN1, TSPAN13, TSPAN31, TSPAN6, TSPAN8, TSPO, TSPYL1, TSTD1, TUBA1A, TUBA1B, TUBB, TUSC3, TWF1, TWF2, TWSG1, TXN, TXN2, TXNDC17, TXNIP, TYMP, TYROBP, UBB, UBC, UBE2E3, UBE2F, UBE2L6, UBE2N, UBL5, UBXN4, UCP2, UFC1, UGDH, UPK1A, UPK1B, UPK2, UPK3A, UPK3B, UPP1, UQCR10, UQCR11, UQCRH, UQCRQ, VAMP5, VAMP8, VAPA, VDAC1, VGLL1, VGLL4, VIM, VMA21, VMP1, VOPP1, VPS35, VSIG2, VSIG4, VSIR, WAS, WASL, WDR43, WDR72, WEE1, WFDC2, WIPF1, WNT7B, XBP1, YBEY, YBX3, YPEL3, YWHAE, YWHAG, YWHAH, YWHAQ, YWHAZ, ZBED11, ZCRB1, ZDHHC3, ZEB2, ZFAND2A, ZFAND5, ZFP36, ZFP36L1, ZFP36L2, ZFYVE21, ZG16B, ZNF331, ZNF593, ZNF626, ZNHIT1, ZYX
Column: 12935_2024_3465_MOESM5_ESM.xlsx-Sheet1-myeloid_cells_genes

Paper: PMC11344935 (part 3 of 4)
